Paper: PMC2838790
Source: Rummagene, which extracts columns of genes from supplementary tables. Genes are given as human symbols even where the study used another organism, and not in the table's order.

Column: pone.0009701.s002.xls-Sheet1-Gene_Symbol
Caption: codes for –fold change are indicated. The genes in all clusters are detailed in **table S2**  Clustering of genes dysregulated in PPARβ/δ transgenic mice. The table contains all 1077 genes listed in the synopsis between dysregulated genes in PPARβ/δ transgenic mice and psoriasis, color-coded as up- (red/orange) or down- regulated (light-green/dark green), as shown in Figure 5b.(0.17 MB XLS)  Click here for additional data file
Genes (364): REEP4 ALDH3B2 PDAP1 WFDC5 KRT78 EGR1 PSMD14 GSTA4 EPHA2 FOSL1 AP1M2 ATP12A LAD1 KLK6 OVOL1 POLR3G DUOXA1 BPIFC PSORS1C2 IPPK SPRR1B PSMB2 TREX2 TMEM79 IGSF3 NMU EPS8L2 BLMH TWF1 SLC7A1 EPHA1 ACAT2 SQLE KLK8 AP1S1 ELOVL7 LCE3D ACTR1A EIF1AY RAB11A LETM1 SLC5A1 SLC25A13 PDSS1 RPS6KA4 UBE2C SMPD1 RGS20 TTC22 PLA2G4D PRSS22 ADH7 TOMM70 KCTD11 GRHL3 NOP56 TYMS TFG GRPEL1 DPP3 CROT CASP14 GJB6 NCAPG ATOX1 PPP2CA TEX264 CDCA3 MPDU1 SLC35B1 SLC20A1 TXNDC9 AMMECR1 IL1B HAS3 TMPRSS11D SERPINB12 CCDC25 CXCL1 ITCH DLX5 ACAA2 MYO5B RPTN IVL TARBP2 CDCA2 LDLR NIPAL2 GCH1 GCAT PRSS8 CLN8 RAB38 VCP SLC37A2 STAP2 ABCA12 IDE ATP2A2 NFE2L3 HBEGF ATAD3A XPOT STRN PKP3 TMEM125 GJB2 IL36G CSTA IL36B MFHAS1 SERPINB6 CXCL16 ENO1 EBP PSMC6 HYAL4 GLRX MON1A GRAMD1C VMP1 BDKRB2 NOLC1 MID1IP1 RAB5A FGFBP1 ASCC3 UCK2 YIF1A XPO5 NAPRT BDH1 LYPD3 CDSN E2F8 PTK6 ATP6V1C2 SH2D4A PSMB3 S100A9 COQ4 PLPP6 CAPN15 ATG5 CRABP2 SHCBP1 CNFN ARPC1A IL36A RPF2 HIF1A HMGCR CDC20 PPIF CD2BP2 USP6NL SOX7 SDCBP2 CTSD STYK1 IL1A DEGS2 SEC61A1 EPHX3 MAPK6 ATP6V1A EHF HMGA1 OTUB2 AVPI1 ZWINT LCN2 KLK7 TGM1 ACOT7 CPA4 SPRR2B CBR3 TGM5 SMPD3 NOC4L NCAPD2 SLC28A3 MIDN PSAT1 STARD4 NUDT5 PLA2G3 TMEM51 SLC25A5 ARL5A GALNT6 ACP3 PYCARD NFKBIZ RAB25 EREG PHLDA2 RPS6KB2 RNF39 ORMDL2 CSTB NT5C3A DEDD2 INTS11 KIF2C DNMT1 KPNA2 PKP1 CYP7B1 TMEM40 SLC39A2 RDH13 SLC15A1 KCTD4 SMOX SULT2B1 STEAP1 CXADR TARS1 HMGB3 DENND2D ABCD3 MAP6D1 SCNN1A CCDC124 LY6G6C SEMA4B STX19 NUP50 KLK11 RAB27B CSRNP1 KLK5 CXCR2 SPNS2 STX11 PIF1 PSRC1 IL1RN ZC3H12A DDX39A ELOVL4 FAABTP ALOXE3 TGM3 LIPG IL36RN CDH1 ACTL6A PRELID3B SC5D CHMP6 KIFC1 TMPRSS4 CCL20 HDGF WFDC12 ELOVL1 PGD EIF4A1 DESI1 SLURP1 MID2 TNFRSF9 WWC1 KDM2B GGH TMEM165 UCHL5 SUB1 TRIP13 DHCR7 FABP5 SLPI TMPRSS13 ATP10B POLD2 LRP8 AQP3 HPRT1 MAP3K8 SPINK5 ANXA9 DEFB1 SLC7A11 CDCA8 SERPINB2 TXN PIGO SUV39H2 KRT6B ANKRD13C ZBTB7C SLC11A2 LY6D TOM1L2 SNRPF SLC30A1 FGD6 ATP5F1D EPN3 NAV3 KLF3 GPSM1 CPEB2 TTLL12 SERPINB8 TIMM10 EMD RRP15 MAPK13 NSDHL S100A14 CRB3 SERPINB3 RHOD YOD1 DBNL DDX21 KIF11 DNASE1L2 MALL PSMB6 LIMK2 NEK2 AADAC PSMD12 PIGA TMCC1 LYPD5 TM7SF2 SLC27A4 LRRC8E PPARD LTB4R ERO1A CENPE GSTO1 HSDL2 PDZK1IP1 FDPS PTPRZ1 MXD1 CRCT1 NHP2 CPOX TRIM62 FLVCR2 MKI67 IFRD2 GLTP ELL2 NHERF1 CCNB1 ATP11B RAB24 KRT16 IL23A CBLC H2AZ1 CALML3 S100A8

Column: pone.0009701.s002.xls-Sheet1-Gene_Symbol_1
Genes (238): SLC5A9 DSG1 PTRH1 RNH1 MAL2 SRMS DSC1 RPS25 MAST3 DNAI2 HARS1 WIPI2 HRC CRMP1 SLC19A2 DAZL GSTA1 SMPDL3A KLC3 CDC25C GJB4 PLEKHA8 RARS2 CCDC120 ACSBG1 MAP3K6 FMNL3 ARRDC4 PSMC5 CAB39 PITPNB COX7A2 NIFK ALDH9A1 PAK6 MIF RPS2 IL17RC NSFL1C IGF2BP2 FBL DSCAM RPS18 GDPD1 TSSK6 SLC34A2 FCAMR RGN TMEM41B GABARAPL2 SCNN1B RRP12 CHI3L1 EVPL TCF25 PNPLA1 COX6A1 THEM5 HOOK1 NOB1 SLC6A19 GPR160 RPLP2 TTPA KLF10 JUP MSMO1 EGR3 NSUN2 SREBF2 SPTLC1 EIF4H MVD RGS12 PITPNM3 POLR1G WDR46 LSS OTUD7A LRRC28 PLS3 CHGA CELSR2 PIGM LTB4R2 DPPA2 IER3 KCTD3 IDI2 RPL18 BAZ2A NUCB2 ZRANB1 RNASE1 DUOX1 CD44 GUK1 CHIT1 SLC13A5 GPSM2 LSG1 RABGEF1 MPP7 DAAM1 SCNN1G BRIX1 HACE1 GRWD1 MPV17L GRAMD2B INHA PIK3C2A PMVK RAB21 MFAP3L GJB3 CD163L1 GP1BB PDPK1 RPL8 CIDEA DHCR24 TRIB3 CEBPB AKR1D1 FYRD1 IL18 FDFT1 MRPS26 FGFBP3 RBP2 IGFBP2 PAFAH2 ZSWIM1 CGREF1 RAB9A RAPGEF4 ASAH2 CCT3 AKAP8 RCN1 TOM1L1 MAGEA1 COXFA4 TOB1 IMPG1 GTF2F2 GAR1 NBEAL2 ADGRF4 SLC32A1 ARHGAP27 HADHA PSCA UNG MOB3A MYC TRPM4 LPO KYAT1 PRKCI LYST GALNT3 ZBTB7A TRIP12 DKC1 IFRD1 SPRY3 SGK2 OLAH PPFIA1 HERC4 IRX3 LTV1 BOK SERPINB11 SEC14L2 GOLGA2 EGR2 ACAD9 SOWAHC SHOC2 CLTB KLF5 CALCB HIP1R RARS1 EFHC2 ALG9 NOC2L VGF LGALS7 TRABD CLCC1 UROC1 HYAL1 FRRS1 PHF5A TFRC TPP2 CHMP1B MYO6 OLR1 UNC13B UPF1 NAA15 EID3 RSAD1 SMPDL3B KLHDC4 WASL RDH12 HYAL2 FTSJ3 OSBPL2 GPR27 RPS10 MTM1 HMGN3 ING5 DLX1 SLC5A8 ZIM2 RNF185 MARK4 AEBP2 MGST2 NR1I3 ADM2 TSC22D2 EPS8L1 LBR PLA2G4F MIX23 PABPC1 KRT1 NRG1 TLE6

Column: pone.0009701.s002.xls-Sheet1-Gene_Symbol_2
Genes (35): ATP13A5 MFSD2A RCC2 SKIC8 ATP6V0A4 CTNNBIP1 MOB1B IDS MAOA SLC22A15 DEGS1 GLCCI1 ST7L USP54 EPCAM ELOVL3 FLG LGALS3 MEGF9 PRUNE2 SEC63 CRIP2 ACOX2 CDHR1 CNOT6L IDI1 TMEM50B LCE1B HACD3 LRCH1 FOLR1 ZDHHC9 TMEM139 NIPAL1 SPSB3

Column: pone.0009701.s002.xls-Sheet1-Gene_Symbol_3
Genes (56): TRIB2 DOCK10 IFIH1 SFRP2 ALPK2 APLNR VKORC1 LYPD1 UNC93B1 TMEM14A TMEM117 STAT1 GBP3 C1QB TSLP AASS OGN FLOT2 KIF4A IGFBP3 IFI35 ISG20 EHBP1L1 CPZ ADAP2 GNB4 GPX3 KRT24 TRIM5 F2RL2 CCDC80 OAS2 OAS1 REEP1 CD82 ST8SIA4 OVOL2 IFI27 NID2 PRSS23 GBP6 AK1 GBP2 SERPINB9 SLAMF8 LYZ VNN1 ARHGAP45 SLFN5 GZMA SCN4B FKBP1B COL4A2 TRIM14 OSBPL6 PTX3

Column: pone.0009701.s002.xls-Sheet1-Gene_Symbol_4
Genes (262): TMEM140 TGFB2 NNAT IGF1 GABRA3 POPDC2 ASB5 DDI1 PTGIR ACKR3 TMEM35A USP29 PKNOX2 EYA4 CKM HFE CALML4 SPATA16 CTNNA3 AGT EGF ARSA HCAR1 ANKRD23 RPL3L HDAC9 RTN2 SHC4 PGAM2 SLCO2B1 AP1S2 SLC7A9 KLRD1 CACNA2D1 ASB11 ASB10 KCNU1 SEMA3D STAC3 GLIS2 DHRS7C PAQR7 ARHGEF6 CYGB ATP4B LIN28A SYNPO2L GCK PYGO1 RBFOX1 CCDC102A CLCN1 CNP ARSB GYPC DDIT4L KY B3GALNT1 PRKG1 GAMT FOXD2 RHOBTB1 CSF1R GLIS3 CCL24 FNDC3B XK DAB1 KMO FILIP1 PITX2 ADAMTSL1 BIN1 PAX8 PLCL1 NID1 ATP8B2 ADAMTS5 PTPRR OTX2 CASQ1 GNAO1 FGFRL1 FUT8 ZFP30 RBM24 SPEG ITGB1BP2 TXLNB GDAP1 SCARA3 SORBS3 LRRC17 CAV3 FN1 PLA1A MUSK OPCML DAGLB SFRP4 ZDHHC14 PRRX1 KLHL13 COL15A1 ABI3BP ME3 AMPD1 CADM3 IL12A TMEFF2 SMYD1 AIPL1 GRB10 VAMP5 GAA MMEL1 TNFRSF17 STOML3 THBS3 SAT2 MGAT3 SLC7A10 MGAM PARP3 HOXD8 MADCAM1 PHKA1 GFRA2 NPNT EPHA3 JPH2 KCNH2 ANGPTL2 KLHL22 LBX1 KATNAL2 ANK2 SPP1 CAMK2B ACTN3 FOLR2 ATP1B2 SNCG TMT1B CAP2 GP6 SLC38A4 POPDC1 HIC1 LMX1B TRIM63 TLR5 SRL ZEB2 CALCRL PREX2 PDK2 ASB4 DAGLA AMIGO2 PLOD3 TDRKH RPGR TGM2 LHFPL2 AQP4 COL24A1 GRID2 SERPING1 SCN1B PRDM8 ALDH1A1 SMPX HKDC1 DUSP23 CDK14 MYBPC2 AKAP6 HSD3B7 ANK1 LMOD3 RHOJ MYL1 MYF6 GALNT16 MYH8 ARHGAP18 TRIM14 CHRNB1 C5AR1 ABCB4 REPS2 CHRNB3 FEZ2 LAMA4 HAMP SCN4A CRHR2 SRPX2 SRPK3 SYPL2 EYA1 XCL1 HJV PKN1 ACSL6 RASGRP3 RAB3IL1 HSPB3 PLEKHA3 COX6A2 TFF2 DYSF MAN1C1 APOA4 CTSO CAMK2A CLDN16 UGT8 DHRS2 NRP1 ANXA6 CAVIN3 DENND4B OLIG1 PRRG1 PLCL2 SMTNL2 CKMT2 TMOD4 ST3GAL3 PHKG1 NQO2 MN1 CHRNE PTGIS PEX5L NDN PHF20 MMP19 KLHL40 GALNT13 ANTXR1 TLN2 EMILIN1 DUSP3 RAMP2 GPHA2 ZFHX4 DNM3 ANTXR2 NAV1 CD200R1 FREM2 SLC4A4 SERPINF1 GFI1B MYBPH CPQ CYBB PVALB RLN1

Column: pone.0009701.s002.xls-Sheet1-Gene_Symbol_5
Genes (105): RBMS3 FBXL16 CD55 ZFPM2 ADAMTSL3 FZD4 TACC1 MSRB2 ADSS1 FXYD1 TSPAN32 DENND5A PMP22 KCNB1 LAMC1 ITSN1 EBF1 SDC2 SIX1 FGF11 AFF3 CDKN1C ITM2A HEXA DPYSL2 PDLIM3 PKD1 RHOC ARHGAP6 KCTD12 ISLR PPP1R3C SGCD ZEB1 TBX15 ENPP4 ANGPT1 EMX2 CHRDL1 KCNT2 PCOLCE2 RHOQ PDGFD ASB1 ASPH DUSP10 DTNA TIMP2 SSPN PLCB1 SGCG TCEAL1 MYOC RUNX1T1 CCDC85A VIT CXXC5 NPAS2 SOD3 CTPS2 GATM TSPYL5 SEMA3B P4HA1 ABCA9 PRR15L NTRK2 SGCE DES MEF2C CELF2 AQP1 ARHGAP20 PEG10 PDGFC FGFR1 SGCB NAP1L3 EIF4E3 DDR2 FOXD1 TRIM35 CD34 MLF1 ULK2 LRRFIP1 TNS2 MPDZ EPDR1 MFAP5 AS3MT STAT5B SYNPO2 POLI EFEMP1 PCK1 PRELP IL20RA TSPAN8 RAI2 CEP170 FXYD6 IL6ST TMEM100 TUT4

Column: pone.0009701.s001.xls-PPARd_mice_vs_Psoriasis-Gene_Symbol
Caption: <0.8. Shown are the top 50 upregulated genes. The complete dataset is given in **table S1**  Synopsis of dysregulated genes in PPARβ/δ transgenic mice and psoriasis. Sheet “Changed in PPARd mice”: all genes found dysregulated in PPARd mice, as detailed in the file Method S1. Sheet “PPARd mice vs psoriasis”: all genes dysregulated in PPARβ/δ mice (orange shaded cells) that are also present on the two gene expression sets representing psoriasis (green shaded cells). FC = fold change lesional vs. non-lesional (psoriasis), or induced vs. non-induced (PPARβ/δ transgenic mice).(0.65 MB XLS)  Click here for additional data file
Genes (1054): KLC3 UNC13B KRT6B FKBP1B ACSL6 CXCR2 ACAD9 FLOT2 NIFK SH2D4A MIDN KCTD11 HOOK1 RAB24 LETM1 TRIB3 SPEG LCN2 SERPINB2 GUK1 PSMB3 OVOL1 AKR1D1 YOD1 FGFR1 OGN ATP11B GCAT PTK6 IL1RN TRIM14 ARHGAP45 MIF ALOXE3 STAC3 SLPI CDC20 SCN4B EFEMP1 MTM1 CPA4 ARHGAP20 TRIP12 CCDC120 TMEM140 CCT3 SCN4A LIPG MAP3K6 RPLP2 KLK8 ABCD3 CLCC1 HPRT1 GLIS3 NSUN2 TSC22D2 MXD1 ST7L PSMC5 SHCBP1 PMP22 LRRFIP1 FXYD6 ACAA2 DHCR24 SCNN1A RRP12 TMCC1 ITSN1 GDAP1 PIK3C2A SLC25A5 CTPS2 EYA4 ARL5A KCNU1 ATAD3A PRKG1 IGFBP2 MPP7 GYPC ATP6V1C2 FCAMR OSBPL6 ATP8B2 DEFB1 NUDT5 EPHX3 AMIGO2 OSBPL2 DPP3 AASS AADAC CYP7B1 CHI3L1 DSC1 HMGB3 AIPL1 CRB3 PITPNM3 S100A8 DENND2D IDE ADAMTS5 SLC11A2 CD44 LTV1 DNAI2 FRRS1 FEZ2 ANGPT1 RAPGEF4 FBL ZDHHC9 SPINK5 DKC1 MSRB2 PITPNB TGM5 SLC39A2 TRIB2 PSMC6 MARK4 SLC35B1 LRRC17 SLAMF8 TSLP EPS8L1 GSTA4 RNF185 CNP THBS3 KY DDX21 SEMA3D GJB2 HYAL1 CYGB FREM2 KCNB1 PGD LMX1B SLCO2B1 POPDC2 KLK6 FOXD2 KIFC1 EGR3 PITX2 SPP1 RAB5A CD82 TMEM40 FUT8 RPS25 CAV3 IPPK HRC MPV17L C5AR1 UNC93B1 ALPK2 BPIFC TGFB2 INTS11 ALDH3B2 MAOA RHOBTB1 DUSP23 PHF20 LRRC8E RAB9A ERO1A ELOVL4 PDSS1 DEGS2 CTNNBIP1 IL36RN IDI1 SFRP2 CBR3 CBLC KRT1 HJV USP29 CD2BP2 SOWAHC EBF1 ALDH1A1 GP1BB FDFT1 PTPRZ1 VIT TRPM4 DHCR7 LBX1 ZBTB7C TXLNB HAS3 KRT24 INHA ANXA9 CASP14 SLC6A19 CDC25C PLCL1 PSORS1C2 GBP3 EID3 CAB39 MYO6 EBP AP1S1 TSPAN32 DUSP3 TARBP2 ASB10 ZFPM2 NOLC1 RHOJ SREBF2 FZD4 RDH12 ITGB1BP2 SQLE TIMM10 CROT PSMD14 MPDZ HDAC9 NAV1 SLC13A5 PSAT1 TFG GPHA2 CCDC85A DTNA RNH1 PLEKHA8 RPF2 SRL LYPD5 DNMT1 KLHL22 NUCB2 MAL2 CELSR2 GRHL3 SSPN NAA15 MAST3 MFAP5 GJB4 PRR15L SHC4 CPEB2 CHMP6 ATP2A2 FILIP1 ARSA NSDHL XCL1 ASCC3 IFI27 LAMA4 HDGF PIGA IFRD2 LCE1B VKORC1 DES ANK2 CPOX RBM24 ORMDL2 PHF5A PAFAH2 NHERF1 STAP2 S100A9 PCK1 MYF6 CAP2 SLC27A4 PSMD12 RSAD1 AMMECR1 UCHL5 DDIT4L CDKN1C CADM3 LCE3D KLF5 SRPX2 EPDR1 ANK1 NT5C3A SLC19A2 KRT16 LSG1 PRSS22 GNB4 HCAR1 KLHDC4 GAA TCEAL1 NAPRT TMPRSS11D EIF4H ST8SIA4 SEMA4B IFRD1 ACOX2 VAMP5 NUP50 SCN1B MAN1C1 SMPDL3B CALML3 ARHGAP27 MAP6D1 BDKRB2 PYCARD EPN3 JPH2 CKM RHOD CXXC5 CHRNE PLS3 CKMT2 SNRPF COX7A2 DUSP10 ATP1B2 TSPAN8 RHOQ GTF2F2 MAP3K8 ATG5 SLC15A1 EHF S100A14 PEG10 NDN HIP1R PLEKHA3 CLDN16 BRIX1 FTSJ3 CDCA2 PDK2 COX6A2 IDI2 CPQ AVPI1 ME3 ADAMTSL1 CALCB KLF3 LRCH1 NFE2L3 ZC3H12A SMPDL3A CASQ1 LYST PKN1 EGR2 CNOT6L SGCD SLC20A1 GLCCI1 LYZ HSDL2 USP54 KIF4A UCK2 MGAT3 TMPRSS4 TMEM14A GALNT13 CNFN IL36A SYPL2 NIPAL2 CDH1 GBP2 MADCAM1 GSTA1 SGCG TREX2 NBEAL2 CD163L1 CRMP1 GRID2 LRP8 MLF1 FYRD1 NCAPD2 AP1S2 STARD4 XPO5 EIF1AY SLC25A13 UPF1 ST3GAL3 RAB21 RGS20 PAX8 WWC1 DNM3 DEGS1 TXN PPP1R3C MRPS26 AS3MT PPIF ATOX1 ATP10B MYH8 ADGRF4 SLC7A10 HSD3B7 OTUB2 NFKBIZ PCOLCE2 GRAMD1C PLOD3 LMOD3 EVPL UROC1 AKAP8 ZEB2 ISLR GPR27 KATNAL2 AFF3 ENO1 HBEGF SMPD3 P4HA1 WIPI2 MPDU1 RBMS3 CELF2 RPTN PIGM CD200R1 ACOT7 COL15A1 AP1M2 STX19 MSMO1 TEX264 TMEM125 CCDC80 TMEM117 TPP2 OLAH SPATA16 TMT1B EMD ITM2A TMEM41B LAD1 GDPD1 DDR2 FOSL1 SC5D ASB4 CRIP2 ANKRD13C CGREF1 NID2 IL1A RARS2 ARHGAP6 PKP1 COL4A2 SYNPO2L CSRNP1 SPSB3 IVL CHMP1B XK CENPE SLURP1 ADH7 ZFHX4 PPARD RCC2 SERPINB12 RPS6KA4 PRKCI RGN KPNA2 FGD6 LYPD3 ABI3BP ATP4B RAB25 SMPD1 CEP170 EREG SMTNL2 CXCL16 NSFL1C AEBP2 SRMS KIF11 IL18 STEAP1 ACTL6A LIMK2 LGALS3 TSPYL5 GFI1B GAR1 HMGA1 IGSF3 SRPK3 TMOD4 TRIP13 TOMM70 SGK2 BAZ2A PHKA1 ACTR1A HMGCR PVALB HARS1 PDPK1 CHRNB1 ATP6V1A PDGFD RAB27B HYAL4 UBE2C KRT78 KLK11 KLK5 NPAS2 CCNB1 SORBS3 TMEM50B CDCA8 POLR3G ASB1 HMGN3 RCN1 ELOVL3 EPHA3 OVOL2 PLPP6 CTSD TXNDC9 RARS1 AQP3 FOXD1 ARPC1A GCH1 PIGO MID1IP1 POPDC1 SHOC2 ACP3 SUB1 SLC28A3 FOLR2 PHLDA2 APLNR DUOXA1 STOML3 DOCK10 LY6G6C ANTXR2 TMEM139 IL36B MEGF9 DPYSL2 REEP1 GPSM2 ATP12A UGT8 PLA2G3 KDM2B SGCB CCL20 TRIM62 RPS6KB2 GRWD1 HSPB3 CALML4 LDLR PGAM2 TLN2 SPTLC1 GPR160 RNASE1 SOD3 OTX2 YIF1A ANXA6 SPRR2B USP6NL TMPRSS13 TYMS RLN1 SEC63 FDPS STYK1 FBXL16 GLTP PNPLA1 MOB3A ULK2 PMVK PKNOX2 NNAT STEAP3 FLVCR2 ATP5F1D CALCRL PLA2G4F ANTXR1 ZIM2 PKD1 ENPP4 F2RL2 PTGIS PLA2G4D IL17RC CRHR2 ADAP2 DESI1 ZRANB1 VNN1 PSMB6 PSCA MIX23 GCK TWF1 PTX3 GALNT3 SDC2 LIN28A DHRS7C DENND4B SERPINB6 ARRDC4 APOA4 HADHA TGM1 DSG1 EGF CDHR1 SMYD1 COQ4 HIC1 KYAT1 SYNPO2 PHKG1 ASPH TOB1 SEC61A1 MAPK6 IGFBP3 SUV39H2 TOM1L1 DYSF CYBB RABGEF1 NRP1 TCF25 IRX3 DAZL HACE1 DPPA2 GSTO1 FXYD1 NQO2 SEMA3B CAMK2A SEC14L2 SMPX IL36G SOX7 SCNN1B TTPA RPS10 GPSM1 KCTD12 CTNNA3 KIF2C PTPRR KLF10 TDRKH ZBTB7A DHRS2 OPCML RPGR MID2 PDLIM3 EHBP1L1 REEP4 GATM GRAMD2B TFF2 EYA1 MYBPC2 CHIT1 PIF1 GABARAPL2 AMPD1 PSRC1 ABCA12 HAMP PRELP CAMK2B ABCA9 MKI67 CDCA3 UNG ALG9 LBR NHP2 ARSB SLC32A1 MON1A CD55 NCAPG EPCAM TGM3 MYOC LTB4R LPO CSTB AQP4 NOC2L IL1B TMEM165 PRSS23 COXFA4 KLHL13 SERPINF1 PRELID3B SPRR1B RPS18 SERPINB3 C1QB PRRG1 TACC1 RASGRP3 DDI1 CDK14 TNFRSF17 FMNL3 GPX3 LRRC28 SERPING1 PPP2CA SPNS2 LHFPL2 EFHC2 OTUD7A NAP1L3 MAPK13 PLCB1 XPOT SPRY3 SCARA3 MAGEA1 ACAT2 ATP6V0A4 TMEM79 PAQR7 TLR5 PPFIA1 PREX2 ARHGAP18 BOK NID1 H2AZ1 DLX5 CRABP2 RAB11A TMEFF2 RPS2 PLCL2 SIX1 LGALS7 RHOC CCL24 COX6A1 RBP2 ARHGEF6 GALNT6 SLC7A11 GGH FGFRL1 GP6 HFE FN1 NOP56 TNFRSF9 NTRK2 ANKRD23 GAMT ZFP30 GJB6 PDZK1IP1 TMEM100 GNAO1 PSMB2 CD34 DLX1 ASB11 ZSWIM1 STRN CAPN15 HOXD8 WDR46 TRIM63 SLC37A2 KCTD4 KLK7 ELOVL7 TNS2 POLI TMEM35A IL20RA ABCB4 EGR1 KCNT2 ZWINT GLIS2 EPHA1 GRB10 POLD2 FAABTP PDAP1 MGST2 RUNX1T1 BIN1 CXCL1 MYC MUSK TLE6 MYBPH NIPAL1 TRABD NAV3 TRIM35 BLMH TUT4 ANGPTL2 IL12A ITCH SLC30A1 THEM5 STAT5B SMOX RAB38 CCDC124 SCNN1G FGFBP1 NPNT DAGLB ALDH9A1 TARS1 RGS12 KLRD1 TMEM51 DBNL ATP13A5 SLC5A8 PRUNE2 COL24A1 WASL MMP19 HERC4 DENND5A TTLL12 SERPINB8 SNCG ZDHHC14 HYAL2 MFAP3L GALNT16 HACD3 TIMP2 HEXA ASB5 CCDC25 GFRA2 EMILIN1 GRPEL1 RAB3IL1 RBFOX1 NR1I3 BDH1 VCP PCOLCE MALL IGF1 MOB1B DAAM1 ING5 ADAMTSL3 NRG1 POLR1G RTN2 LY6D CHRDL1 FNDC3B PYGO1 LSS IER3 PTRH1 VGF GBP6 ASAH2 CHRNB3 CLCN1 MYL1 CSF1R ACKR3 FABP5 ACSBG1 IGF2BP2 CEBPB DDX39A NOC4L TSSK6 GOLGA2 PTGIR CLTB RPL8 DEDD2 IL6ST SGCE DUOX1 B3GALNT1 ADSS1 IL23A OLR1 AQP1 SULT2B1 RAI2 CTSO SLC7A9 EIF4A1 ELL2 FGF11 DAGLA EIF4E3 PLA1A SLC38A4 HIF1A SLC7A1 SLC5A9 MMEL1 PABPC1 ELOVL1 MFSD2A RAMP2 SLC34A2 SKIC8 CLN8 SERPINB11 PRSS8 EMX2 SLC5A1 SDCBP2 MN1 AGT CHGA PAK6 PRRX1 NEK2 AKAP6 DSCAM RPL18 LTB4R2 EPHA2 KMO PARP3 OLIG1 CAVIN3 PEX5L WFDC12 IMPG1 TFRC CACNA2D1 NMU TGM2 FGFBP3 MVD STX11 CDSN PDGFC MGAM PKP3 CRCT1 SLC4A4 SLC22A15 MEF2C MFHAS1 FLG E2F8 TOM1L2 RDH13 GLRX REPS2 FOLR1 DNASE1L2 AK1 VMP1 DAB1 GZMA ACTN3 CXADR GJB3 NOB1 IDS KCNH2 GABRA3 ZEB1 TM7SF2 SERPINB9 ADM2 LYPD1 TBX15 TTC22 CPZ RPL3L KCTD3 LAMC1 SFRP4 PRDM8 RNF39 KLHL40 RRP15 HKDC1 SAT2 SLFN5 EPS8L2 CIDEA CSTA JUP WFDC5 MYO5B CCDC102A
